Paper: PMC7299976
Gene lists read by software from the paper's tables and supplementary files (Rummagene). Names were converted to human gene symbols, whatever the organism studied; row order is not kept.

Column: 41467_2020_16893_MOESM11_ESM.xlsx-Figure_4a-e-Gene_name
Genes (1561): AARS1, AASDHPPT, ABCA7, ABCC3, ABCE1, ABHD12, ABHD2, ACAT1, ACO1, ACOT7, ACOT9, ACP1, ACSS2, ACTB, ACTG1, ACTL6A, ACTN1, ACTN4, ACTR3, ADAMTS1, ADAR, ADARB1, ADD3, ADISSP, ADM, AEN, AFDN, AFG3L2, AGAP3, AGFG1, AHCY, AHNAK, AHSA1, AJUBA, AKAP12, AKAP17A, AKR1B1, ALDH7A1, ALDOA, ALYREF, AMD1, AMDHD2, ANAPC11, ANGPTL4, ANKRD1, ANKRD11, ANKRD12, ANLN, ANP32A, ANP32B, ANP32E, ANXA1, ANXA2, ANXA3, ANXA5, AP1G2, AP2M1, APH1A, APOL2, APRT, ARCN1, AREG, ARF1, ARF3, ARF4, ARFGAP1, ARFRP1, ARHGAP21, ARHGDIA, ARHGEF2, ARID5B, ARL3, ARL6IP6, ARL8B, ARLN, ARPC1B, ARPC2, ARPC3, ARPC4, ARPC5, ASAP1, ASNS, ASPH, ASPM, ATAD3A, ATAD3B, ATF3, ATF4, ATF5, ATIC, ATOX1, ATP13A3, ATP1B3, ATP2A2, ATP5F1A, ATP5F1B, ATP5F1C, ATP5MC1, ATP5MC2, ATP5MC3, ATP5MK, ATP5PB, ATP5PD, ATP5PF, ATP5PO, ATP6AP1, ATP6V1D, ATRX, ATXN2L, AURKA, AXL, B2M, B3GAT3, B4GALT1, BAG3, BAIAP2, BANF1, BAX, BAZ2B, BCAR1, BCAR3, BCCIP, BCL2L1, BCL9L, BDNF, BDP1, BEST1, BEX1, BEX3, BHLHE40, BID, BLCAP, BLOC1S6, BLVRA, BMP1, BNIP3, BNIP3L, BOD1L1, BPTF, BRCA1, BRCA2, BRD3, BRD4, BRD7, BRD8, BRI3, BRIX1, BSG, BST2, BTBD3, BTG1, BUB1, BUB1B, BUB3, BUD23, BZW1, BZW2, C11orf24, C12orf57, C19orf53, C1orf122, C21orf58, C3, CACYBP, CALCOCO2, CALD1, CALM1, CALM2, CALR, CAMTA1, CAP1, CAPN2, CAPN7, CAPZB, CARHSP1, CARS1, CAV1, CAVIN1, CBX1, CBX3, CBX4, CBX5, CBX6, CCAR1, CCDC50, CCDC71L, CCDC85B, CCN1, CCN2, CCNB1, CCND1, CCNG1, CCNG2, CCNL1, CCNL2, CCP110, CCT3, CCT4, CCT5, CCT6A, CCT7, CCT8, CD151, CD276, CD2AP, CD44, CD55, CD59, CD81, CDC20, CDC25A, CDC25B, CDC37, CDC42BPA, CDC42EP3, CDC5L, CDC6, CDCP1, CDK4, CDK5RAP1, CDK5RAP3, CDKN1A, CDKN2A, CDKN2D, CDKN3, CEBPB, CENATAC, CENPB, CENPE, CENPF, CENPV, CENPW, CEP128, CEP170, CEP170B, CEP57, CES2, CFAP251, CFL1, CHCHD2, CHCHD3, CHCHD4, CHD2, CHD9, CHMP1B, CHMP4B, CHTF18, CIAO2B, CIRBP, CITED2, CIZ1, CKAP2, CKAP2L, CKAP4, CKAP5, CKB, CKS2, CLCN7, CLDN1, CLIP1, CLNS1A, CLPP, CLPTM1L, CLPX, CLTA, CLTB, CLUH, CNIH1, CNN2, COA4, COL18A1, COL4A3, COL4A5, COL5A1, COL6A1, COL6A2, COL7A1, COL8A1, COLGALT1, COMMD7, COPRS, COPS2, COPS3, COPS6, COPZ1, CORO1C, COTL1, COX15, COX4I1, COX5B, COX6B1, COX6C, COX7A2, COX7B, COXFA4, CPNE1, CPSF2, CPSF4, CREBRF, CREBZF, CRIM1, CRISPLD2, CRLS1, CSDE1, CSE1L, CSF1, CSNK1A1, CSNK1E, CSNK2B, CSRP1, CTBP1, CTNNAL1, CTNNB1, CTPS1, CTSA, CTSC, CTSD, CTSZ, CUL4B, CXCL2, CYB5A, CYC1, CYCS, CYP51A1, DAD1, DAPK3, DARS1, DAZAP1, DAZAP2, DBI, DBN1, DCAF13, DCBLD2, DDAH1, DDB2, DDIT3, DDIT4, DDRGK1, DDT, DDX1, DDX17, DDX21, DDX27, DDX5, DDX54, DDX55, DDX60, DECR2, DEK, DEPDC1, DFFA, DGCR2, DGCR8, DGUOK, DHX37, DIP2A, DKC1, DKK1, DLGAP5, DMAC1, DMAP1, DMKN, DNAJA1, DNAJB1, DNAJB2, DNAJB6, DNAJC10, DNAJC15, DNAJC3, DNAJC8, DNMBP, DNPEP, DNPH1, DNTTIP2, DONSON, DPP7, DPY30, DRAP1, DSN1, DST, DUSP1, DUSP4, DUSP5, DUSP6, DVL1, DVL2, DYNLL1, DYNLL2, DYNLRB1, DYNLT1, E2F1, E2F4, EBNA1BP2, ECH1, ECHS1, EDARADD, EDEM1, EEF1A1, EEF1D, EFEMP1, EFEMP2, EGR1, EHD1, EIF1AX, EIF2A, EIF2S2, EIF3A, EIF3B, EIF3D, EIF3E, EIF3H, EIF3I, EIF3M, EIF4A1, EIF4A2, EIF4A3, EIF4B, EIF4G2, EIF4G3, EIF5, EIF5B, EIF6, ELL2, ELOB, ELOC, EMC4, EMG1, ENAH, ENO1, ENO2, EPAS1, EPB41, EPHA2, EPRS1, EPS8, EPS8L2, ERCC2, ERGIC3, ERLIN1, ESYT2, ETFA, ETS1, EXOSC8, EXT1, EZR, F2R, F3, FADS2, FAM111A, FAM111B, FAM114A1, FAM120A, FAM120AOS, FAM162A, FAM193B, FAM216A, FAM50A, FAM91A1, FASN, FASTK, FASTKD4, FAU, FBN1, FBXO32, FBXO9, FBXW5, FDXR, FERMT2, FGF2, FHL2, FIS1, FKBP4, FKBP5, FLCN, FLII, FLNA, FLNB, FLNC, FMC1-LUC7L2, FN1, FNBP1L, FNIP1, FOS, FOSB, FOSL1, FOSL2, FOXM1, FOXN3, FRMD6, FSCN1, FSTL1, FSTL3, FTH1, FTSJ1, FUOM, FXR1, GADD45A, GADD45B, GADD45GIP1, GALE, GANAB, GAPDH, GAS6, GATD1, GATD3, GBP1, GDI1, GFPT1, GGCT, GGN, GGT5, GIGYF1, GIGYF2, GJA1, GLIPR1, GLO1, GLRX3, GMPS, GNAI2, GNB1, GNB2, GNG11, GNL1, GNL2, GNL3, GNS, GOLGA2, GOLGA8A, GOLGA8B, GPAA1, GPATCH4, GPC1, GPI, GPN3, GPRC5A, GPT2, GPX1, GPX4, GREM1, GRHPR, GRINA, GRIPAP1, GRN, GSPT1, GSS, GSTK1, GSTO1, GSTP1, GTF2A2, GTF2H5, GTF3A, GTPBP4, GUSB, H1-0, H1-10, H1-2, H1-3, H1-4, H2AJ, H2AZ2, H3-3A, H3-5, HAUS1, HCFC1R1, HDLBP, HERC4, HES1, HEXB, HEXD, HIF1A, HIGD2A, HINT1, HIPK2, HLA-A, HLA-B, HLTF, HM13, HMGA1, HMGB2, HMGB3, HMGN2, HMMR, HNRNPA0, HNRNPA1, HNRNPA2B1, HNRNPAB, HNRNPC, HNRNPDL, HNRNPH1, HNRNPL, HNRNPUL2, HOXB7, HP1BP3, HPCAL1, HPRT1, HPS1, HRAS, HSBP1, HSBP1L1, HSD17B10, HSDL2, HSF1, HSP90AA1, HSP90AB1, HSP90B1, HSPA1A, HSPA4, HSPA5, HSPA8, HSPB1, HSPD1, HSPE1, HSPH1, HTRA1, HYI, ICAM1, ICMT, ID3, IER2, IER3, IER5, IFFO1, IFIT2, IFIT3, IFITM2, IFITM3, IFT25, IGF1R, IGFBP4, IGFBP7, IL11, IL18, ILF2, IMMT, IMP4, IMPDH2, INCENP, INHBA, INPPL1, INTS10, IPO7, IRAK1, IRX2, ISCU, ISG15, ITGA3, ITGA5, ITPRIP, ITSN1, IVD, JPT1, JUN, JUNB, JUND, KARS1, KAT8, KHDRBS1, KIF11, KIF14, KIF15, KIF1C, KIF4A, KIFC2, KLF4, KLF6, KLF9, KLHL5, KMT2E, KNL1, KNOP1, KNTC1, KPNA2, KPNB1, KRT18, KRT7, KRT8, KRT81, LAMA5, LAMB2, LAMP1, LARS1, LDHA, LDHB, LENG8, LGALS1, LIFR, LIMA1, LIMCH1, LIN52, LMAN1, LMAN2, LMNA, LONP1, LPIN1, LPIN3, LRFN4, LRRC45, LRRC47, LRRC59, LSM14B, LSM3, LSM4, LSM7, LSS, LTAP1, LTBR, LTV1, LUC7L, LUC7L3, LY6E, LYAR, LYPLA1, LYPLA2, MAD2L1, MAFG, MAFK, MAGED1, MAGOHB, MANF, MAOA, MAP1LC3A, MAP1LC3B, MAP2K1, MAP2K2, MAP2K3, MAP7D3, MAPK1IP1L, MAPKAPK2, MAPRE1, MARCKS, MATR3, MAZ, MBD3, MBP, MCAM, MCL1, MCOLN3, MCTS1, MDH2, MDK, MED15, METAP2, METRNL, METTL5, MFGE8, MFSD1, MFSD12, MGAT1, MGAT4B, MGMT, MGST1, MGST3, MIA3, MICAL2, MIDN, MIEN1, MIER1, MIF, MIS18BP1, MKI67, MKKS, MKNK2, MME, MMP14, MND1, MON1B, MORF4L2, MPRIP, MRGBP, MRPL12, MRPL13, MRPL16, MRPL17, MRPL21, MRPL24, MRPL3, MRPL32, MRPL33, MRPL37, MRPL41, MRPL42, MRPL51, MRPS12, MRPS15, MRPS16, MRPS2, MRPS26, MRPS34, MRPS35, MRTO4, MSH6, MSMO1, MSN, MT-ATP6, MT-ATP8, MT-CO1, MT-CO2, MT-CO3, MT-CYB, MT-ND1, MT-ND2, MT-ND3, MT-ND4, MT-ND4L, MT-ND5, MT-ND6, MT1E, MT2A, MTHFD1L, MTIF2, MTIF3, MTLN, MTSS2, MXD3, MYADM, MYBBP1A, MYBL2, MYH9, MYL12B, MYL6, MYL9, MZT2B, N4BP2L2, NAA15, NAA25, NAA50, NAB1, NACA, NACA2, NAE1, NAMPT, NANS, NAP1L1, NASP, NAXE, NBEAL1, NBPF1, NBPF10, NBR1, NCAPH, NCOA7, NDC80, NDFIP1, NDUFA1, NDUFA12, NDUFA13, NDUFA6, NDUFA8, NDUFAB1, NDUFAF3, NDUFAF4, NDUFAF8, NDUFB11, NDUFB2, NDUFB3, NDUFB4, NDUFB5, NDUFB6, NDUFB7, NDUFB9, NDUFC1, NDUFS2, NDUFS5, NDUFS8, NECTIN2, NEK6, NELFB, NEXN, NFAT5, NFATC2IP, NFIL3, NFKBIA, NFKBIZ, NFS1, NHLRC3, NHP2, NIN, NIPSNAP2, NISCH, NME1, NNMT, NOC2L, NOC3L, NOL7, NOLC1, NOM1, NOP10, NOP16, NOP53, NOP56, NOP58, NOPCHAP1, NOTCH1, NPC2, NPDC1, NPM1, NQO1, NR4A1, NRDC, NSMCE1, NSMF, NSUN2, NUCKS1, NUCLEOLIN, NUDC, NUDCD2, NUF2, NUP188, NUP210, NUP85, NUPR1, NUSAP1, NUTF2, ODC1, OGA, OGFR, OLA1, OPTN, ORAI3, ORC6, ORMDL2, OSBPL9, OST4, OSTC, OSTM1, PABPC1, PABPC3, PABPC4, PACS2, PAICS, PAK1IP1, PAK2, PANK2, PARK7, PARP1, PARP6, PAWR, PBX1, PCBP1, PCBP2, PCCB, PCDH7, PCED1A, PCLAF, PCM1, PCMTD1, PCNA, PCNT, PDAP1, PDCD11, PDHA1, PDHB, PDIA3, PDIA4, PDIA6, PDK4, PDLIM5, PDLIM7, PDP1, PDS5B, PEA15, PEBP1, PER1, PES1, PFDN4, PFN1, PGAM1, PGAP6, PGK1, PGP, PGPEP1, PGRMC1, PHACTR2, PHB1, PHF1, PHF10, PHF3, PHGDH, PHIP, PHLDA2, PHPT1, PIEZO1, PIGQ, PIM1, PIN4, PKD1, PKM, PKMYT1, PLAUR, PLCB4, PLCG1, PLCXD1, PLEC, PLIN2, PLSCR1, PLXNB1, PLXNB2, PMAIP1, PMEPA1, PNISR, PNKD, PNN, PNPLA2, PNRC1, POLD3, POLR1D, POLR1G, POLR2A, POLR2E, POLR2F, POLR2I, POLR2J, POLR2L, POMP, PON2, PPA1, PPA2, PPDPF, PPFIA1, PPIA, PPIB, PPIF, PPME1, PPP1CA, PPP1R14B, PPP1R15A, PPP1R9B, PPP2R3B, PPP3R1, PPRC1, PRC1, PRDX1, PRDX3, PRDX4, PRDX5, PRDX6, PRIM1, PRKAR1A, PRKDC, PRNP, PRPF19, PSAP, PSAT1, PSMA3, PSMA4, PSMA5, PSMA6, PSMA7, PSMB2, PSMB3, PSMB4, PSMB5, PSMB6, PSMD1, PSMD11, PSMD12, PSMD14, PSMD2, PSMD7, PSMD8, PTMA, PTMS, PTP4A1, PTPN11, PTPRA, PTPRF, PTRH2, PTTG1, PUF60, PUM3, PURB, PVR, PWP1, PYGB, PYGL, QSER1, QSOX1, RAB14, RAB32, RAB5IF, RABEP1, RABGAP1, RACGAP1, RACK1, RAD21, RAD23B, RAD50, RAE1, RAI1, RAI14, RALY, RAN, RANBP1, RAP1B, RASSF1, RB1CC1, RBCK1, RBIS, RBL2, RBM12, RBM14, RBM25, RBMX, RCCD1, RCN1, RCN2, REC8, RECQL4, REV3L, REXO2, RFNG, RGS10, RGS2, RHOB, RHOC, RHOT2, RIC8A, RIN1, RIOK1, RNASEH2C, RNF181, RNF187, RNF213, ROMO1, RPAIN, RPF2, RPL10, RPL10A, RPL11, RPL12, RPL13, RPL14, RPL15, RPL17, RPL18, RPL18A, RPL19, RPL22, RPL23, RPL23A, RPL24, RPL26, RPL27, RPL28, RPL29, RPL3, RPL30, RPL31, RPL32, RPL34, RPL35A, RPL36, RPL37, RPL37A, RPL39, RPL4, RPL41, RPL5, RPL6, RPL7, RPL7A, RPL8, RPL9, RPLP0, RPLP1, RPLP2, RPRD1B, RPS10, RPS12, RPS13, RPS14, RPS15, RPS15A, RPS16, RPS18, RPS19, RPS2, RPS20, RPS23, RPS25, RPS27, RPS27A, RPS27L, RPS28, RPS3, RPS3A, RPS4X, RPS4Y1, RPS5, RPS6, RPS6KB2, RPS7, RPS8, RPSA, RPSA2, RRAGC, RRBP1, RRP1, RRP12, RRP1B, RRP7A, RRP9, RSL1D1, RTN4, RUVBL1, RUVBL2, S100A10, S100A16, S100A2, S100A6, SAA1, SAFB, SAMD4A, SAT2, SCAND1, SCD, SCNN1A, SCOC, SCP2, SCRIB, SDC4, SDF2L1, SDHA, SDHB, SEC13, SEC14L1, SEC23A, SEC31B, SEC61B, SEC61G, SELENOM, SELENOO, SELENOW, SEMA3B, SERBP1, SERF2, SERINC1, SERINC2, SERPINE1, SERPINH1, SERTAD1, SF1, SF3B5, SFPQ, SGO2, SH3BGRL3, SH3BP4, SH3BP5, SH3GLB2, SHMT2, SIK1, SKIC8, SKP1, SLBP, SLC16A3, SLC19A1, SLC1A3, SLC1A5, SLC25A29, SLC25A3, SLC25A5, SLC25A6, SLC26A6, SLC2A11, SLC2A3, SLC2A4RG, SLC38A1, SLC38A2, SLC39A1, SLC3A2, SLC75A1, SLC7A11, SLC7A2, SLC7A5, SLIRP, SLTM, SMAD3, SMARCC2, SMARCD2, SMC2, SMC3, SMC4, SMG9, SMIM20, SMOX, SMTN, SNAPC1, SNAPC4, SNRNP70, SNRPA, SNRPC, SNRPD1, SNRPD2, SNRPD3, SNRPG, SNX6, SOD1, SOD2, SOWAHC, SPAG9, SPARC, SPCS3, SPECC1, SPG7, SPHK1, SPSB3, SQSTM1, SREBF1, SREK1, SRF, SRGN, SRI, SRM, SRP14, SRP54, SRP72, SRPK1, SRPRB, SRRM2, SRSF2, SRSF4, SRSF5, SRSF6, SRSF7, SSB, SSBP1, SSH1, SSR2, SSR3, SSR4, SSRP1, ST13, ST3GAL5, STARD4, STAT2, STC2, STEAP4, STIP1, STK25, STOML2, STRAP, STUB1, STXBP3, SUB1, SUCLG1, SUCLG2, SUGP2, SUMO2, SURF4, SYAP1, SYNE2, TACC1, TAF10, TAF13, TAF1D, TAGLN, TAGLN2, TALDO1, TAPBP, TARS1, TATDN2, TAX1BP1, TBC1D20, TBCA, TBCB, TBX3, TCEA2, TCEAL9, TCF25, TCOF1, TCP1, TDG, TEAD1, TEDC1, TFAP2A, TFPI, TFPI2, TGFB2, TGFBI, TGM2, THBD, THBS1, THOC6, THOP1, THUMPD1, TIA1, TIMCC, TIMELESS, TIMM13, TIMM8A, TIMMDC1, TIMP1, TIMP2, TINAGL1, TIPARP, TKT, TLE3, TLE4, TLE5, TLN1, TM9SF3, TMA16, TMA7, TMED9, TMEM141, TMEM147, TMEM14C, TMEM158, TMEM230, TMEM256, TMEM258, TMEM259, TMOD3, TMSB10, TMSB4X, TNFAIP3, TNFRSF10B, TNFRSF10D, TNFRSF12A, TNPO2, TOB1, TOMM34, TOMM40, TOP2A, TPD52, TPD52L2, TPI1, TPM1, TPM2, TPM4, TPP1, TPR, TPRG1L, TPST2, TPT1, TPX2, TRAM1, TRAP1, TRIB3, TRIM28, TRIM37, TRIM4, TRIO, TRIR, TRMT10C, TRMT112, TRMT6, TRPM7, TSBP1, TSC1, TSC22D3, TSFM, TSPAN17, TSPAN3, TSR1, TSR3, TSTD1, TTC3, TTF2, TUBA1C, TUBB, TUBB2A, TUBB6, TULP4, TUT4, TXN, TXNDC17, TXNL1, TXNRD1, TXNRD2, TYMS, U2SURP, UACA, UAP1, UAP1L1, UBALD2, UBB, UBC, UBE2C, UBE2G2, UBE2J2, UBE2Q1, UBE2T, UBE2V1, UBE2Z, UBL5, UBN1, UBTF, UCHL1, UCKL1, UGCG, UGP2, UPF3A, UPP1, UQCR10, UQCRB, UQCRC2, UQCRH, UQCRQ, USO1, USP1, USP33, USP36, VASN, VCL, VDAC1, VEGFA, VEGFB, VGLL3, VIM, VMP1, VPS13A, VPS53, WARS1, WASHC2C, WBP2, WDHD1, WDR1, WDR19, WDR43, WDR74, WDR75, WDR90, WWC1, XPC, XPOT, XRCC5, XRN2, YARS1, YBX1, YBX3, YEATS4, YKT6, YTHDC1, YWHAB, YWHAG, YWHAH, ZC3H11A, ZC3H13, ZC3H14, ZC3H15, ZC3HAV1, ZCCHC17, ZCRB1, ZFAND5, ZFP36, ZFP36L1, ZFP36L2, ZFTRAF1, ZKSCAN1, ZMAT3, ZNF106, ZNF148, ZNF217, ZNF292, ZNF512B, ZNF638, ZNF90, ZNFX1, ZRANB1, ZYX

Column: 41467_2020_16893_MOESM11_ESM.xlsx-Figure_4a-e-ENSG
Genes (1573): AARS1, AASDHPPT, ABCA7, ABCC3, ABCE1, ABHD12, ABHD2, ACAT1, ACO1, ACOT7, ACOT9, ACP1, ACSS2, ACTB, ACTG1, ACTL6A, ACTN1, ACTN4, ACTR3, ADAMTS1, ADAR, ADARB1, ADD3, ADGRG6, ADISSP, ADM, AEN, AFDN, AFG3L2, AGAP3, AGFG1, AHCY, AHNAK, AHSA1, AJUBA, AKAP12, AKAP17A, AKR1B1, ALDH7A1, ALDOA, ALYREF, AMD1, AMDHD2, ANAPC11, ANGPTL4, ANKRD1, ANKRD11, ANKRD12, ANLN, ANP32A, ANP32B, ANP32E, ANXA1, ANXA2, ANXA3, ANXA5, AP1G2, AP2M1, APH1A, APOL2, APRT, ARCN1, AREG, ARF1, ARF3, ARF4, ARFGAP1, ARFRP1, ARHGAP21, ARHGDIA, ARHGEF2, ARID5B, ARL3, ARL6IP6, ARL8B, ARLN, ARPC1B, ARPC2, ARPC3, ARPC4, ARPC5, ASAP1, ASNS, ASPH, ASPM, ATAD3A, ATAD3B, ATF3, ATF4, ATF5, ATIC, ATOX1, ATP13A3, ATP1B3, ATP2A2, ATP5F1A, ATP5F1B, ATP5F1C, ATP5MC1, ATP5MC2, ATP5MC3, ATP5MK, ATP5PB, ATP5PD, ATP5PF, ATP5PO, ATP6AP1, ATP6V1D, ATRX, ATXN2L, AURKA, AXL, B2M, B3GAT3, B4GALT1, BAG3, BAIAP2, BANF1, BAP1, BAX, BAZ2B, BCAR1, BCAR3, BCCIP, BCL2L1, BCL9L, BDNF, BDP1, BEST1, BEX1, BEX3, BHLHE40, BID, BLCAP, BLOC1S6, BLVRA, BMP1, BNIP3, BNIP3L, BOD1L1, BPTF, BRCA1, BRCA2, BRD3, BRD4, BRD7, BRD8, BRI3, BRIX1, BSG, BST2, BTBD3, BTG1, BUB1, BUB1B, BUB3, BUD23, BZW1, BZW2, C11orf24, C12orf57, C12orf75, C19orf53, C1orf122, C21orf58, C3, CACYBP, CALCOCO2, CALD1, CALM1, CALM2, CALR, CAMTA1, CAP1, CAPN2, CAPN7, CAPZB, CARHSP1, CARS1, CAV1, CAVIN1, CBX1, CBX3, CBX4, CBX5, CBX6, CCAR1, CCDC50, CCDC71L, CCDC85B, CCN1, CCN2, CCNB1, CCNB2, CCND1, CCNG1, CCNG2, CCNL1, CCNL2, CCP110, CCT3, CCT4, CCT5, CCT6A, CCT7, CCT8, CD151, CD276, CD2AP, CD44, CD55, CD59, CD81, CDC20, CDC25A, CDC25B, CDC37, CDC42BPA, CDC42EP3, CDC5L, CDC6, CDCP1, CDK1, CDK4, CDK5RAP1, CDK5RAP3, CDKN1A, CDKN2A, CDKN2D, CDKN3, CEBPB, CENATAC, CENPB, CENPE, CENPF, CENPV, CENPW, CENPX, CEP128, CEP170, CEP170B, CEP57, CERS1, CES2, CFAP251, CFL1, CHCHD2, CHCHD3, CHCHD4, CHD2, CHD9, CHMP1B, CHMP4B, CHTF18, CIAO2B, CIRBP, CITED2, CIZ1, CKAP2, CKAP2L, CKAP4, CKAP5, CKB, CKS2, CLCN7, CLDN1, CLIP1, CLNS1A, CLPP, CLPTM1L, CLPX, CLTA, CLTB, CLUH, CNIH1, CNN2, COA4, COL18A1, COL4A3, COL4A5, COL5A1, COL6A1, COL6A2, COL7A1, COL8A1, COLGALT1, COMMD7, COPRS, COPS2, COPS3, COPS6, COPZ1, CORO1C, COTL1, COX15, COX4I1, COX5B, COX6B1, COX6C, COX7A2, COX7B, COXFA4, CPNE1, CPSF2, CPSF4, CREBRF, CREBZF, CRIM1, CRISPLD2, CRLS1, CSDE1, CSE1L, CSF1, CSNK1A1, CSNK1E, CSNK2B, CSRP1, CTBP1, CTNNAL1, CTNNB1, CTPS1, CTSA, CTSC, CTSD, CTSZ, CUL4B, CXCL2, CYB5A, CYC1, CYCS, CYP51A1, DAD1, DAPK3, DARS1, DAZAP1, DAZAP2, DBI, DBN1, DCAF13, DCBLD2, DDAH1, DDB2, DDIT3, DDIT4, DDRGK1, DDT, DDX1, DDX17, DDX21, DDX27, DDX5, DDX54, DDX55, DDX60, DECR2, DEK, DEPDC1, DFFA, DGCR2, DGCR8, DGUOK, DHCR24, DHX37, DIP2A, DKC1, DKK1, DLGAP5, DMAC1, DMAP1, DMKN, DNAJA1, DNAJB1, DNAJB2, DNAJB6, DNAJC10, DNAJC15, DNAJC3, DNAJC8, DNMBP, DNPEP, DNPH1, DNTTIP2, DONSON, DPP7, DPY30, DRAP1, DSN1, DST, DUSP1, DUSP4, DUSP5, DUSP6, DVL1, DVL2, DYNLL1, DYNLL2, DYNLRB1, DYNLT1, DYRK1A, E2F1, E2F4, EBNA1BP2, ECH1, ECHS1, EDARADD, EDEM1, EEF1A1, EEF1D, EFEMP1, EFEMP2, EGR1, EHD1, EIF1AX, EIF2A, EIF2S2, EIF3A, EIF3B, EIF3D, EIF3E, EIF3H, EIF3I, EIF3M, EIF4A1, EIF4A2, EIF4A3, EIF4B, EIF4G2, EIF4G3, EIF5, EIF5B, EIF6, ELL2, ELOB, ELOC, EMC4, EMG1, ENAH, ENO1, ENO2, EPAS1, EPB41, EPHA2, EPRS1, EPS8, EPS8L2, ERCC2, ERGIC3, ERLIN1, ESYT2, ETFA, ETS1, EXOSC8, EXT1, EZR, F2R, F3, FAAP100, FADS2, FAM111A, FAM111B, FAM114A1, FAM120A, FAM120AOS, FAM162A, FAM193B, FAM216A, FAM50A, FAM91A1, FASN, FASTK, FASTKD4, FAU, FBN1, FBXO32, FBXO9, FBXW5, FDXR, FERMT2, FEZ2, FGF2, FHL2, FIS1, FKBP1A, FKBP4, FKBP5, FLCN, FLII, FLNA, FLNB, FLNC, FN1, FNBP1L, FNIP1, FOS, FOSB, FOSL1, FOSL2, FOXM1, FOXN3, FRMD6, FSCN1, FSTL1, FSTL3, FTH1, FTSJ1, FUOM, FXR1, GADD45A, GADD45B, GADD45GIP1, GALE, GANAB, GAPDH, GAS6, GATD1, GATD3, GBP1, GDI1, GFPT1, GGCT, GGN, GGT5, GIGYF1, GIGYF2, GJA1, GLIPR1, GLO1, GLRX3, GMPS, GNAI2, GNB1, GNB2, GNG11, GNL1, GNL2, GNL3, GNS, GOLGA2, GOLGA8A, GOLGA8B, GPAA1, GPATCH4, GPC1, GPI, GPN3, GPRC5A, GPT2, GPX1, GPX4, GREM1, GRHPR, GRINA, GRIPAP1, GRN, GSPT1, GSS, GSTK1, GSTO1, GSTP1, GTF2A2, GTF2H5, GTF3A, GTPBP4, GUSB, H1-0, H1-10, H1-2, H1-3, H1-4, H2AJ, H2AZ2, H3-3A, H3-5, HAUS1, HCFC1R1, HDLBP, HERC4, HES1, HEXB, HEXD, HIF1A, HIGD2A, HINT1, HIPK2, HLA-A, HLA-B, HLTF, HM13, HMGA1, HMGB2, HMGB3, HMGN2, HMMR, HNRNPA0, HNRNPA1, HNRNPA2B1, HNRNPAB, HNRNPC, HNRNPDL, HNRNPH1, HNRNPL, HNRNPUL2, HOXB7, HP1BP3, HPCAL1, HPRT1, HPS1, HSBP1, HSBP1L1, HSD17B10, HSDL2, HSF1, HSP90AA1, HSP90AB1, HSP90B1, HSPA1A, HSPA4, HSPA5, HSPA8, HSPB1, HSPD1, HSPE1, HSPH1, HTRA1, HYI, ICAM1, ICMT, ID3, IER2, IER3, IER5, IFFO1, IFIT2, IFIT3, IFITM2, IFITM3, IFT25, IGF1R, IGFBP4, IGFBP7, IL11, IL18, ILF2, IMMT, IMP4, IMPDH2, INCENP, INHBA, INPPL1, INTS10, IPO7, IRAK1, IRX2, ISCU, ISG15, ITGA3, ITGA5, ITPRIP, ITSN1, IVD, JPT1, JUN, JUNB, JUND, KARS1, KAT8, KHDRBS1, KIF11, KIF14, KIF15, KIF1C, KIF4A, KIFC2, KLF4, KLF6, KLF9, KLHL5, KMT2E, KNL1, KNOP1, KNTC1, KPNA2, KPNB1, KRT18, KRT7, KRT8, KRT81, LAMA5, LAMB2, LAMP1, LARS1, LDHA, LDHB, LENG8, LGALS1, LIFR, LIMA1, LIMCH1, LIN52, LMAN1, LMAN2, LMNA, LONP1, LPIN1, LPIN3, LRFN4, LRRC45, LRRC47, LRRC59, LSM14B, LSM3, LSM4, LSM7, LSS, LTAP1, LTBR, LTV1, LUC7L, LUC7L2, LUC7L3, LY6E, LYAR, LYPLA1, LYPLA2, MAD2L1, MAFG, MAFK, MAGED1, MAGOHB, MANF, MAOA, MAP1LC3A, MAP1LC3B, MAP2K1, MAP2K2, MAP2K3, MAP7D3, MAPK1IP1L, MAPKAPK2, MAPRE1, MARCKS, MATR3, MAZ, MBD3, MBP, MCAM, MCL1, MCOLN3, MCTS1, MDH2, MDK, MDM2, MED15, METAP2, METRNL, METTL5, MFGE8, MFSD1, MFSD12, MGAT1, MGAT4B, MGMT, MGST1, MGST3, MIA3, MICAL2, MICOS13, MIDN, MIEN1, MIER1, MIS18BP1, MKI67, MKKS, MKNK2, MME, MMP14, MND1, MON1B, MORF4L2, MPRIP, MRGBP, MRPL12, MRPL13, MRPL16, MRPL17, MRPL21, MRPL24, MRPL3, MRPL32, MRPL33, MRPL37, MRPL41, MRPL42, MRPL51, MRPS12, MRPS15, MRPS16, MRPS2, MRPS26, MRPS34, MRPS35, MRTO4, MSH6, MSMO1, MSN, MT1E, MT2A, MTHFD1L, MTIF2, MTIF3, MTLN, MTSS2, MXD3, MYADM, MYBBP1A, MYBL2, MYH9, MYL12B, MYL6, MYL9, MZT2B, N4BP2L2, NAA15, NAA25, NAA50, NAB1, NACA, NACA2, NAE1, NAMPT, NANS, NAP1L1, NASP, NAXE, NBEAL1, NBPF1, NBPF10, NBR1, NCAPH, NCOA7, NDC80, NDFIP1, NDUFA1, NDUFA12, NDUFA13, NDUFA6, NDUFA8, NDUFAB1, NDUFAF3, NDUFAF4, NDUFAF8, NDUFB11, NDUFB2, NDUFB3, NDUFB4, NDUFB5, NDUFB6, NDUFB7, NDUFB9, NDUFC1, NDUFS2, NDUFS5, NDUFS8, NECTIN2, NEK6, NELFB, NELFCD, NEXN, NFAT5, NFATC2IP, NFIL3, NFKBIA, NFKBIZ, NFS1, NHLRC3, NHP2, NIN, NIPSNAP2, NISCH, NME1, NME1-NME2, NNMT, NOC2L, NOC3L, NOL7, NOLC1, NOM1, NOP10, NOP16, NOP53, NOP56, NOP58, NOPCHAP1, NOTCH1, NPC2, NPDC1, NPM1, NPTN, NQO1, NR4A1, NRDC, NSMCE1, NSMF, NSUN2, NUCKS1, NUCLEOLIN, NUDC, NUDCD2, NUF2, NUP188, NUP210, NUP85, NUPR1, NUSAP1, NUTF2, ODC1, OGA, OGFR, OLA1, OPTN, ORAI3, ORC6, ORMDL2, OSBPL9, OST4, OSTC, OSTM1, PABPC1, PABPC3, PABPC4, PACS2, PAICS, PAK1IP1, PAK2, PANK2, PARK7, PARP1, PARP6, PAWR, PBX1, PCBP1, PCBP2, PCCB, PCDH7, PCED1A, PCLAF, PCM1, PCMTD1, PCNA, PCNT, PDAP1, PDCD11, PDHA1, PDHB, PDIA3, PDIA4, PDIA6, PDK4, PDLIM5, PDLIM7, PDP1, PDS5B, PEA15, PEBP1, PER1, PES1, PFDN4, PFN1, PGAM1, PGAP6, PGK1, PGP, PGPEP1, PGRMC1, PHACTR2, PHB1, PHF1, PHF10, PHF3, PHGDH, PHIP, PHPT1, PIEZO1, PIGQ, PIM1, PIN4, PKD1, PKM, PKMYT1, PLAUR, PLCB4, PLCG1, PLCXD1, PLEC, PLIN2, PLSCR1, PLXNB1, PLXNB2, PMAIP1, PMEPA1, PNISR, PNKD, PNN, PNPLA2, PNRC1, POLD3, POLR1D, POLR1G, POLR2A, POLR2E, POLR2F, POLR2I, POLR2J, POLR2L, POMP, PON2, PPA1, PPA2, PPDPF, PPFIA1, PPIA, PPIB, PPIF, PPME1, PPP1CA, PPP1R14B, PPP1R15A, PPP1R9B, PPP2R3B, PPP3R1, PPRC1, PRC1, PRDX1, PRDX3, PRDX4, PRDX5, PRDX6, PRIM1, PRKAR1A, PRKDC, PRNP, PRPF19, PSAP, PSAT1, PSMA3, PSMA4, PSMA5, PSMA6, PSMA7, PSMB2, PSMB3, PSMB4, PSMB5, PSMB6, PSMD1, PSMD11, PSMD12, PSMD14, PSMD2, PSMD7, PSMD8, PTGS2, PTMA, PTMS, PTP4A1, PTPN11, PTPRA, PTPRF, PTRH2, PTTG1, PUF60, PUM3, PURB, PVR, PWP1, PYGB, PYGL, QSER1, QSOX1, RAB14, RAB32, RAB5IF, RABEP1, RABGAP1, RABL6, RACGAP1, RACK1, RAD21, RAD23B, RAD50, RAE1, RAI1, RAI14, RALY, RAN, RANBP1, RAP1B, RASSF1, RB1CC1, RBCK1, RBIS, RBL2, RBM12, RBM14, RBM25, RBMX, RCCD1, RCN1, RCN2, REC8, RECQL4, REV3L, REXO2, RFNG, RGS10, RGS2, RHBDD2, RHOB, RHOC, RHOT2, RIC8A, RIN1, RIOK1, RNASEH2C, RND3, RNF181, RNF187, RNF213, ROMO1, RPAIN, RPF2, RPL10, RPL10A, RPL11, RPL12, RPL13, RPL13A, RPL14, RPL15, RPL17, RPL18, RPL18A, RPL19, RPL22, RPL22L1, RPL23, RPL23A, RPL24, RPL26, RPL27, RPL28, RPL29, RPL3, RPL30, RPL31, RPL32, RPL34, RPL35A, RPL36, RPL37, RPL37A, RPL39, RPL4, RPL5, RPL6, RPL7, RPL7A, RPL8, RPL9, RPLP0, RPLP1, RPLP2, RPRD1B, RPS10, RPS12, RPS13, RPS14, RPS15, RPS15A, RPS16, RPS18, RPS19, RPS2, RPS20, RPS23, RPS25, RPS27, RPS27A, RPS27L, RPS28, RPS3, RPS3A, RPS4X, RPS4Y1, RPS5, RPS6, RPS6KB2, RPS7, RPS8, RPSA, RRAGC, RRBP1, RRP1, RRP12, RRP1B, RRP7A, RRP9, RSL1D1, RTL10, RTN4, RUVBL1, RUVBL2, S100A10, S100A16, S100A2, S100A6, SAA1, SAFB, SAMD4A, SAR1B, SARS1, SAT2, SCAND1, SCD, SCNN1A, SCOC, SCP2, SCRIB, SDC4, SDF2L1, SDHA, SDHB, SEC13, SEC14L1, SEC23A, SEC31B, SEC61B, SEC61G, SELENOM, SELENOO, SELENOW, SEM1, SEMA3B, SEPTIN9, SERBP1, SERF2, SERINC1, SERINC2, SERPINE1, SERPINH1, SERTAD1, SF1, SF3B5, SFPQ, SGK1, SGO2, SH3BGRL3, SH3BP4, SH3BP5, SH3GLB2, SHMT2, SIK1, SKIC8, SKP1, SLBP, SLC16A3, SLC19A1, SLC1A3, SLC1A5, SLC25A29, SLC25A3, SLC25A5, SLC25A6, SLC26A6, SLC2A11, SLC2A3, SLC2A4RG, SLC38A1, SLC38A2, SLC39A1, SLC3A2, SLC75A1, SLC7A11, SLC7A2, SLC7A5, SLIRP, SLTM, SMAD3, SMARCC2, SMARCD2, SMC2, SMC3, SMC4, SMG9, SMIM20, SMOX, SMTN, SNAPC1, SNAPC4, SNRNP25, SNRNP70, SNRPA, SNRPC, SNRPD1, SNRPD2, SNRPD3, SNRPG, SNX13, SNX6, SOD1, SOWAHC, SPAG9, SPARC, SPCS3, SPECC1, SPG7, SPHK1, SPSB3, SQSTM1, SREBF1, SREK1, SRF, SRGN, SRI, SRM, SRP14, SRP54, SRP72, SRPK1, SRPRB, SRRM2, SRSF2, SRSF4, SRSF5, SRSF6, SRSF7, SSB, SSBP1, SSH1, SSR2, SSR3, SSR4, SSRP1, ST13, ST3GAL5, STARD4, STAT2, STC2, STEAP4, STIP1, STK25, STOML2, STRAP, STUB1, STXBP3, SUB1, SUCLG1, SUCLG2, SUGP2, SUMO2, SURF4, SYAP1, SYNE2, TACC1, TAF10, TAF13, TAF1D, TAGLN, TAGLN2, TALDO1, TAPBP, TARS1, TATDN2, TAX1BP1, TBC1D20, TBCA, TBCB, TBX3, TCEA2, TCEAL9, TCF25, TCOF1, TCP1, TDG, TEAD1, TEDC1, TFAP2A, TFPI, TFPI2, TGFB2, TGFBI, TGM2, THBD, THBS1, THOC6, THOP1, THUMPD1, TIA1, TIMCC, TIMELESS, TIMM13, TIMM8A, TIMMDC1, TIMP1, TIMP2, TINAGL1, TIPARP, TKT, TLE3, TLE4, TLE5, TLN1, TM9SF3, TMA16, TMA7, TMED9, TMEM141, TMEM147, TMEM14C, TMEM158, TMEM230, TMEM256, TMEM258, TMEM259, TMOD3, TMSB10, TMSB4X, TNFAIP3, TNFRSF10B, TNFRSF10D, TNFRSF12A, TNPO2, TOB1, TOMM34, TOMM40, TOP2A, TPD52, TPD52L2, TPI1, TPM1, TPM2, TPM3, TPM4, TPP1, TPR, TPRG1L, TPST2, TPT1, TPX2, TRAM1, TRAP1, TRIB3, TRIM28, TRIM37, TRIM4, TRIO, TRIR, TRMT10C, TRMT112, TRMT6, TRPM7, TSBP1, TSC1, TSC22D3, TSFM, TSPAN17, TSPAN3, TSR1, TSR3, TSTD1, TTC3, TTF2, TUBA1C, TUBB, TUBB2A, TUBB6, TULP4, TUT4, TXN, TXNDC17, TXNL1, TXNRD1, TXNRD2, TYMS, U2SURP, UACA, UAP1, UAP1L1, UBALD2, UBB, UBC, UBE2C, UBE2G2, UBE2J2, UBE2Q1, UBE2T, UBE2V1, UBE2Z, UBL5, UBN1, UBTF, UCHL1, UCKL1, UGCG, UGP2, UPF3A, UPP1, UQCR10, UQCRB, UQCRC2, UQCRH, UQCRQ, USO1, USP1, USP33, USP36, VCL, VDAC1, VEGFA, VEGFB, VGLL3, VIM, VMP1, VPS13A, VPS53, WARS1, WASHC2C, WBP2, WDHD1, WDR1, WDR19, WDR43, WDR74, WDR75, WDR90, WWC1, XPC, XPOT, XRCC5, XRN2, YARS1, YBX1, YBX3, YEATS4, YKT6, YTHDC1, YWHAB, YWHAG, YWHAH, ZC3H11A, ZC3H13, ZC3H14, ZC3H15, ZC3HAV1, ZCCHC17, ZCRB1, ZFAND5, ZFP36, ZFP36L1, ZFP36L2, ZFTRAF1, ZKSCAN1, ZMAT3, ZNF106, ZNF148, ZNF217, ZNF292, ZNF512B, ZNF638, ZNF90, ZNFX1, ZRANB1, ZYX
